Paper: PMC8540806
Gene lists read by software from the paper's tables and supplementary files (Rummagene). Names were converted to human gene symbols, whatever the organism studied; row order is not kept.

Column: viruses-13-02091.nxml--Name
Caption: increase in IL-1β, IL-1ra, IL-2R, IL-6, IL-8 (CXCL8), IL-17, IFN-γ, and GM-CSF [70] (Figure 3/**Table 2**)  List of cytokines/chemokines associated with the cytokine storm in SARS-CoV-2 infection association with MSIL-2IL-6IL-17IL-10IL-7IL-8/CXCL8IL-1GM-CSFIFN-gammaTNF-αTGF-βIP-10/CXCL10NOMCP-1
Genes (8): CCL2 IFNG IL10 IL17A IL1B IL2 IL6 IL7
